Paper: PMC7461262
Source: Rummagene, which extracts columns of genes from supplementary tables. Genes are given as human symbols even where the study used another organism, and not in the table's order.

Column: 12894_2020_Article_709.nxml--Gene_name
Caption: expressed proteins (DEPs) were p < 0.05 and FC < 0.83 or FC > 1.**2**  Down-regulated proteins in COM-stimulated HK-2 cells (P < 0.05, FC < 0.6)PRDX1NME2P1SLC39A10SERPINB1FAM133BPRDX2MYL12AMYH14MAP10PADI2C14orf1MYH9MT-ND2APITD1-CORTTUFT1SERPINB6
Genes (15): CENPS-CORT ERG28 FAM133B MAP10 MT-ND2 MYH14 MYH9 MYL12A PADI2 PRDX1 PRDX2 SERPINB1 SERPINB6 SLC39A10 TUFT1
